Source: Rummagene, which extracts columns of genes from supplementary tables. Genes are given as human symbols even where the study used another organism, and not in the table's order.

Genes (29): ALDOC ATF4 CASP6 CTNNB1 CYP1B1 DIABLO ENO3 GAPDH GPI GPX4 GSS HK1 HKDC1 ISCU LDHA LSG1 NFS1 PFKFB3 PFKL PGM1 PKM PTPN6 RAB35 SFN SLC3A2 SLC7A11 TFRC TYMP VAMP2
Column: mmc1.docx-0-Name

Paper: PMC11876915
